Paper: PMC6205839
Source: Rummagene, which extracts columns of genes from supplementary tables. Genes are given as human symbols even where the study used another organism, and not in the table's order.

Column: main.nxml--Gene
Caption: proximal inflammatory mediators between the cis-acting impact of the polymorphism and immune disease susceptibility (**Tables 3**)  Genotype-Immune Phenotype Correlations for Known Immune Disease Susceptibility LociCTLA4SATB1HLA class IIHLA-DPA1HBS1L-MYBKIF11-HHEXITPR2IREB2CLEC16ANOD2TNFRSF6B-RTEL1
Genes (7): ADGRL2, COMMD10, LARP1B, PTPRC, RICTOR, SP4, STON2

Column: main.nxml--Genes
Genes (7): CLEC16A, CTLA4, HLA-DPA1, IREB2, ITPR2, NOD2, SATB1

Column: mmc5.xlsx-Table_S4-Unnamed_20
Caption: with at least one phenotype, 39% fall within the category of less common variants (**Table S4**)  Table S4. Autosomal, Independent (r2 < 0.1) Variants Reaching Suggestive (p < 10−4) Association per Trait (n = 12,272), Corresponding to n = 10,984 Independent Signals (r2 < 0.1) Associated with a Minimum of One Trait, Related to Table 3
Genes (239): ABCC5, ABHD4, ADCK1, ADO, ADSS2, AGL, AIM2, ARHGAP22, ATP5MC2, ATP6V1E2, BAIAP2, BBS7, BLOC1S5, C1QC, CACNB2, CACNB3, CACNG6, CARD10, CARD16, CARHSP1, CAVIN3, CCDC126, CCDC92, CCKBR, CCL13, CCN4, CCS, CD300C, CD302, CDK2AP1, CES3, CLDN23, COMMD10, CRY2, CSF2RB, CSTB, CTSS, CYB5D2, CYB5R2, DCAF8, DEPTOR, DHX38, DISC1, DNAJA4, DPP7, DUOXA1, DYNC2I1, ECHDC2, ECHDC3, EEF1AKMT1, EIF2AK1, ELAC2, ENTREP3, ERAP1, ERAP2, ERP27, ESR2, FAHD1, FAM171A1, FAM78B, FANCA, FCER1G, FIGNL1, FN3K, FOXRED1, FRAS1, FTCDNL1, FZD1, GAS6, GATB, GATC, GCNT3, GCSH, GOLGB1, GPM6A, GPN3, GRM2, GSDME, HACE1, HADHB, HBS1L, HIF1A, HIKESHI, HLA-A, HLA-B, HLA-DOB, HLA-DQA1, HLA-DQB1, HLA-DQB2, HLA-DRB5, HSD17B4, ICA1, ICE2, IFI27L1, IGSF10, IGSF22, IL1B, IL1R2, INPP1, INPP5B, IRX1, ITPA, JADE1, JADE2, KATNAL1, KCNB1, KIAA0040, KIF16B, KLHL5, KRT6C, KYNU, L3MBTL3, LARP1B, LCMT1, LEPROT, LFNG, LIG4, LIPN, LPAR1, MACF1, MAGOHB, MAL2, MANBA, MBIP, MCTP1, MGST3, MICAL2, MORN4, MPZL3, MRPL48, MTARC2, MTPN, MYRFL, N4BP2, NAAA, NAPRT, NDUFV3, NECAP2, NME7, NME8, NOP10, NPHP4, NT5DC2, NTRK2, OR2T3, OR7A5, ORMDL3, OVOL1, PDGFRB, PDHX, PDZD8, PFKFB2, PIEZO1, PKHD1L1, PLLP, PLTP, PM20D2, PNP, POC5, POLR1D, POLR1E, PPIP5K2, PRKCD, PROP1, PVALB, PYROXD2, QRSL1, RAB15, RAB42, RANBP6, RECQL, RHBDL3, RIMS2, RIOK3, ROR2, RPF2, RPP25L, RPS23, RPUSD4, RWDD2A, SAMD5, SCFD2, SCGB3A2, SELENOO, SENP2, SETD4, SF1, SH2D4A, SKAP1, SMCO4, SNRNP25, SNRPN, SP100, SPATA18, SPATA20, SPATC1L, SPOCK2, SRI, SRPRB, STIM2, STMN2, STOM, SVBP, SYK, SYNM, TAF1B, TAS2R8, TBCD, TEX2, TGM5, THUMPD1, TIAM1, TIFA, TMBIM4, TMEFF2, TMEM119, TMEM163, TMEM200A, TMEM255B, TMEM63C, TRIM6, TTC39B, UCP2, UST, VPS13A, ZFYVE19, ZNF132, ZNF239, ZNF320, ZNF341, ZNF347, ZNF431, ZNF506, ZNF559, ZNF593, ZNF608, ZNF749, ZNF79, ZYG11B
